Paper: PMC8657413
Source: Rummagene, which extracts columns of genes from supplementary tables. Genes are given as human symbols even where the study used another organism, and not in the table's order.

Column: Table_1.xlsx-Table_S5-Table_S5_TF_and_targets_in_AD_and_rosacea; Table_1.xlsx-Table_S5-Unnamed_4; Table_1.xlsx-Table_S5-Unnamed_6; Table_1.xlsx-Table_S5-Unnamed_7
Caption: Green Master Mix (Vazyme Biotech Co., Ltd., Nanjing, China). The primers are shown in **Table S11**  Click here for additional data file
Genes (24): CEBPD, CTNNBIP1, CUX1, ENO1, FOXQ1, HEY2, HOPX, HOXC13, ID4, KLF9, NFIC, NFIX, NR3C2, PPARD, PPARG, RORA, SMARCA1, SMURF2, SOX9, STAT4, TBX3, TCF4, TWIST1, XPC

Column: Table_1.xlsx-Table_S5-Unnamed_1
Caption: Green Master Mix (Vazyme Biotech Co., Ltd., Nanjing, China). The primers are shown in **Table S11**  Click here for additional data file
Genes (106): ACTA2, ADIPOQ, ALAS1, ANG, ANGPTL4, ATM, BCL2L1, BEST1, BIRC5, C3, CAV1, CCL2, CCL20, CCND1, CCNE1, CCR5, CD36, CD44, CD83, CDKN1A, CEACAM1, CFLAR, CHI3L1, COL1A1, CPD, CR2, CTPS1, CXCL1, CYBB, CYP1A1, DCC, DCT, DDIT3, DEFA6, EGFR, ERBB3, FABP4, FABP7, FASLG, FOS, GADD45G, GAPDH, GATA6, GK, GTF3C1, HES1, HMOX1, HSD11B2, HSD3B2, ICAM1, IFNG, IL2RA, IRF1, IRS2, ITGA5, ITGB1, JAG1, JUN, KIN, KLF4, KLF5, LCN2, LGR5, MIA, MMP1, MMP2, MMP9, NF1, NOX4, NR1H3, NR2F1, NR5A1, PDK4, PIM1, PLD1, PLIN2, PMAIP1, POU3F2, PPARG, PRAME, PRF1, PTGS2, RBL2, SERPINE1, SF1, SLC34A2, SOCS3, SOD1, SOX10, SOX2, SPI1, STMN2, TBX21, TG, TIMP1, TNF, TP53, TUBA1B, TWIST1, TXNIP, VCAN, VEGFA, VIM, VLDLR, WNT4, WNT5A

Column: Table_1.xlsx-Table_S5-Unnamed_5
Caption: Green Master Mix (Vazyme Biotech Co., Ltd., Nanjing, China). The primers are shown in **Table S11**  Click here for additional data file
Genes (15): ALAS1, CAV1, CD83, CHI3L1, COL1A1, CTPS1, CXCL1, IFNG, IL2RA, NR1H3, PPARG, STMN2, TWIST1, TXNIP, WNT5A

Column: Table_1.xlsx-Table_S5-Unnamed_8
Caption: Green Master Mix (Vazyme Biotech Co., Ltd., Nanjing, China). The primers are shown in **Table S11**  Click here for additional data file
Genes (61): ACTA2, ALAS1, ATM, BCL2L1, BEST1, CAV1, CCNE1, CD44, CD83, CFLAR, CHI3L1, COL1A1, CR2, CTPS1, CXCL1, DCC, DDIT3, DEFA6, EGFR, ERBB3, GAPDH, GTF3C1, HES1, IFNG, IL2RA, ITGA5, ITGB1, JUN, KIN, MMP2, NF1, NOX4, NR1H3, NR2F1, NR5A1, PDK4, PIM1, PMAIP1, POU3F2, PPARG, PRAME, RBL2, SERPINE1, SF1, SLC34A2, SOCS3, SOD1, SOX10, SOX2, SPI1, STMN2, TG, TIMP1, TP53, TUBA1B, TWIST1, TXNIP, VEGFA, VIM, VLDLR, WNT5A

Column: Table_1.xlsx-Table_S5-Unnamed_9
Caption: Green Master Mix (Vazyme Biotech Co., Ltd., Nanjing, China). The primers are shown in **Table S11**  Click here for additional data file
Genes (60): ADIPOQ, ALAS1, ANG, ANGPTL4, BIRC5, C3, CAV1, CCL2, CCL20, CCND1, CCR5, CD36, CD83, CDKN1A, CEACAM1, CHI3L1, COL1A1, CPD, CTPS1, CXCL1, CYBB, CYP1A1, DCT, FABP4, FABP7, FASLG, FOS, GADD45G, GATA6, GK, HMOX1, HSD11B2, HSD3B2, ICAM1, IFNG, IL2RA, IRF1, IRS2, JAG1, KLF4, KLF5, LCN2, LGR5, MIA, MMP1, MMP9, NR1H3, PLD1, PLIN2, PPARG, PRF1, PTGS2, STMN2, TBX21, TNF, TWIST1, TXNIP, VCAN, WNT4, WNT5A

Column: Table_1.xlsx-Table_S6-Table_S6_The_potential_drugs_of_hub_genes_using_DGIbd_database; Table_1.xlsx-Table_S6-Unnamed_1; Table_1.xlsx-Table_S6-Unnamed_3; Table_1.xlsx-Table_S6-Unnamed_5
Caption: Green Master Mix (Vazyme Biotech Co., Ltd., Nanjing, China). The primers are shown in **Table S11**  Click here for additional data file
Genes (12): CAV1, CD83, COL1A1, IFNG, IL2RA, NR1H3, NR3C2, PPARD, PPARG, RORA, STAT4, XPC
